Paper: PMC5395596
Source: Rummagene, which extracts columns of genes from supplementary tables. Genes are given as human symbols even where the study used another organism, and not in the table's order.

Column: 12020_2017_1287_MOESM1_ESM.docx-0-Gene_group_1_Enrichment_Score_1_25_1
Caption: Supplementary Information
Genes (21): PSMD3 DR1 ACTL7A SLCO1C1 PSMA1 ARID4A ZNF462 TMED5 ZNF682 EPB41L4B SLC23A3 KLF4 CDK1 CTNNAL1 ACTL7B ARMH4 ELOVL7 PSMA3 ZEB1 ZNF311 ZHX1

Column: 12020_2017_Article_1287.nxml--Genes
Caption: role in the thyroid development was documented in previous studies. Sequencing of PAX8 (NM_003466), TTF**1**  List of recurrent genomic locations identified in sporadic THA patientsLINC01121SLC44A1FSD1LFKTNTMEM38BRAD23BPSMA1, PDE3B, CYP2R1PSMA3, ARID4A, TOMM20L, TIMM9VPS13CPSMD3
Genes (7): PSMD3 SLC44A1 VPS13C FSD1L FKTN TMEM38B RAD23B
